Paper: PMC6232469
Gene lists read by software from the paper's tables and supplementary files (Rummagene). Names were converted to human gene symbols, whatever the organism studied; row order is not kept.

Column: zjv023184012s3.xlsx-Sheet1-Unnamed_1; zjv023184012s5.xlsx-Sheet1-Unnamed_1
Caption: Supplemental file 3
Genes (74): KHSRP, PPP1CA, WDR77, KPNB1, RPL23, RBMX, TAF15, PSMA4, MARCKS, RPS10, RPL38, RCN1, NUCLEOLIN, RPLP0, SNRPB2, THRAP3, PSMA1, DDX39A, HSP90AA1, FKBP4, YWHAQ, XRCC5, RAN, HNRNPC, RPS19, IPO7, PABPC4, MYO1B, MIF, TUBB, RPS16, SF3B1, MYL12A, BAG2, LYAR, RPL19, RPSA, HNRNPR, PRMT5, CDC37, RPL3, MRPL12, RTN4, SPTBN2, HNRNPH1, MRPL11, ATP5PO, SERBP1, CDC123, DDB1, CTNNA1, GNAQ, PCBP1, PTMA, DCTN2, EEF1A1, NDUFA5, RTCB, EIF3J, RPL12, H2AC11, TUBAL3, PHF5A, CSF2RB, HSPA6, RPS13, ENO1, IRS4, TXNDC12, RPL9, CCT7, CANX, PGK1, H1-10

Column: zjv023184012s6.xlsx-Sheet1-Table_S_6_The_interactions_between_host_proteins_taken_from_STRING_database
Caption: Supplemental file 6
Genes (57): HSP90AA1, CANX, RTN4, NDUFA5, MRPL11, SERBP1, CCT7, RPSA, HSPA6, BAG2, TUBAL3, XRCC5, HNRNPH1, TUFM, RPS19, RPL38, RPLP0, EIF3J, DCTN2, RPS13, HNRNPC, EEF1A1, IPO7, HNRNPR, DDX39A, THRAP3, RBMX, UBC, PPP1CA, PSMA1, KHSRP, RPS10, RPL3, TAF15, RAN, PGK1, LYAR, DDX50, RPL12, CTNNA1, MARCKS, PCBP1, ENO1, RPL23, RPL9, PRMT5, SF3B1, NUCLEOLIN, MRPL12, PABPC4, RPS3A, TUBB, RPL19, PTMA, CDC37, SNRPB2, RPS16

Column: zjv023184012s6.xlsx-Sheet1-Unnamed_1
Caption: Supplemental file 6
Genes (58): PTMA, RPL19, WDR77, EIF3J, TUBB, SF3B1, IPO7, RPL38, RPS16, DDB1, MRPL11, PPP1CA, SPTBN2, RBMX, FKBP4, RPL9, RPL3, PHF5A, HSP90AA1, HNRNPC, KPNB1, PSMA4, RPSA, DDX39A, THRAP3, CDC37, RPS13, CCT7, HSPA6, MIF, MYL12A, PCBP1, TUFM, RTCB, LYAR, UBC, HNRNPH1, CANX, MYO1B, NUCLEOLIN, DCTN2, SERBP1, RPS3A, SNRPB2, MRPL12, PRMT5, PABPC4, HNRNPR, RPL12, ENO1, RPS10, EEF1A1, RCN1, RPL23, RAN, YWHAQ, ATP5PO, RPLP0
